Paper: PMC11950907
Gene lists read by software from the paper's tables and supplementary files (Rummagene). Names were converted to human gene symbols, whatever the organism studied; row order is not kept.

Column: EMI-27-e70084-s001.pdf-1-MID
Genes (5): UGT8, GAA, CGA, GLS, GLYAT
